Source: Rummagene, which extracts columns of genes from supplementary tables. Genes are given as human symbols even where the study used another organism, and not in the table's order.

Genes (86): AAK1, AURKB, BAZ1B, BCKDK, BLVRA, CAMK1, CASK, CDK2, CDK4, CDK5, CDK6, CERT1, CIT, CSNK1A1, CSNK1D, CSNK1E, CSNK2A1, CSNK2A2, DCLK1, EGFR, EIF2AK2, EPHB1, FGFR2, FGR, GAK, GSK3A, GSK3B, GTF2F1, ILK, IRAK4, LIMK1, LYN, MAP2K1, MAP2K2, MAP2K4, MAPK1, MAPK14, MAPK15, MAPKAPK2, MAPKAPK3, MARK2, MARK3, MET, MLKL, MTOR, MYLK, NEK9, NME1, NME3, NME4, NME6, NRBP1, OXSR1, PAK1, PAK2, PAK4, PBK, PDGFRB, PDK1, PDK3, PDPK1, PKN1, PKN2, PRKAA1, PRKCB, PRKCD, PRKCI, PRKDC, PRP4K, PTK2, PTK7, RNASEL, RPS6KA1, RPS6KB2, SCYL1, SLK, SRPK1, STK10, STK24, STK3, STK4, TNIK, TP53RK, TRIM28, TTN, VRK1
Column: MOL2-18-1417-s002.xlsx-Table_S2-Unnamed_12

Genes (75): AKT2, BAZ1B, BCKDK, BLVRA, CAMK1D, CAMK2D, CASK, CDK1, CDK5, CDK6, CDK9, CIT, CSNK1D, CSNK1E, CSNK2A1, CSNK2A2, DCLK1, DYRK3, EEF2K, EGFR, EIF2AK2, ERBB2, GAK, GSK3A, GSK3B, GTF2F1, ILK, LIMK2, LYN, MAP2K1, MAP2K2, MAP2K4, MAPK1, MAPK13, MAPK14, MAPK15, MET, MYLK, NME1, NME3, NME4, NME6, NRBP1, NUAK2, OXSR1, PAK1, PAK2, PAK4, PDK1, PHKG2, POMK, PRKAA1, PRKACB, PRKACG, PRKCD, PRKCI, PRKDC, PTK2, PTK7, RPS6KA1, RPS6KB1, RPS6KB2, SCYL1, SRPK1, STK24, STK26, STK3, STK39, STK4, TP53RK, TRIM28, TRRAP, TTN, VRK1, WNK1
Column: MOL2-18-1417-s002.xlsx-Table_S3-Unnamed_10

Genes (75): ACTR2, ACTR3, ALDH9A1, APEH, CAP1, CAPZB, CCT7, CNPY2, COPA, COPG1, COPS4, CORO1C, CPSF1, CTNND1, DBNL, DDB1, DHX9, DNAJB2, DNPEP, FAM120A, FH, FKBP3, FUBP3, GBP2, GET3, GPD2, GPS1, H1-4, H2AZ2, H2BC1, H2BC21, HADHA, HK1, HK2, HMGA1, HMGB1, HNRNPC, HSPH1, IDH3G, MACROH2A1, MAGOH, MAP2K2, MAPK1, MPI, NDRG1, NIBAN2, OGDH, PPP2R1A, PPP6C, PRPF19, RPL14, RPL15, RPL21, RPL23A, RPL26, RPL27, RPL31, RPL35A, RPL7, RPS11, RPS13, RPS18, RPS19, RPS2, RPS24, SEPTIN7, SF3B3, SNRPA, SNRPD1, SRP14, TARS1, TWF2, UBA6, VPS35, WARS1
Column: MOL2-18-1417-s002.xlsx-Table_S6-Unnamed_1

Paper: PMC11161729
